Paper: PMC9241434
Gene lists read by software from the paper's tables and supplementary files (Rummagene). Names were converted to human gene symbols, whatever the organism studied; row order is not kept.

Column: v1.xml-Table_1-precursor_name
Genes (5): CRH HCRT PEBP1 POMC TAC3
